Paper: PMC6690199
Gene lists read by software from the paper's tables and supplementary files (Rummagene). Names were converted to human gene symbols, whatever the organism studied; row order is not kept.

Column: v1.xml-Table_1-MDM2-p53_Loop_Modulator
Genes (18): SKI, MDM4, SIVA1, YY1, RYBP, HIPK2, PAK1IP1, RNF2, RB1, CDKN2A, NPM1, KAT2B, SENP3, ARIH2, USP7, PML, DNAJC7, SENP2
